Gene lists read by software from the paper's tables and supplementary files (Rummagene). Names were converted to human gene symbols, whatever the organism studied; row order is not kept.

Genes (6): TG TBXT PLOD1 BRD2 HSD11B1 PRL
Column: BTM2-9-e10692.nxml-TABLE_3-Unnamed_0

Paper: PMC11558192
